Source: Rummagene, which extracts columns of genes from supplementary tables. Genes are given as human symbols even where the study used another organism, and not in the table's order.

Genes (44): ADAMTS9 ANK1 ANKRD55 AP3S2 ARAP1 BCAR1 BCL11A BCL2 CDC123 CDKAL1 CILP2 FTO GATAD2A GCK GCKR GLIS3 GRB14 GRK5 HHEX HMG20A HNF1B IGF2BP2 IRS1 JAZF1 KCNJ11 KCNK16 KLF14 KLHL42 LAMA1 MAEA MC4R MTNR1B PROX1 PSMD6 PTPRD RASGRP1 SCAP SLC30A8 ST6GAL1 TLE1 TP53INP1 UBE2E2 ZFAND3 ZFAND6
Column: nutrients-12-03880.nxml--Loci
Caption: **Table 2**  Interactions of single-nucleotide polymorphisms (SNPs) with prenatal exposure to famineCILP2MTNR1BKLHDC5GRK5CDC123, CAMK1DCDKAL1CDC123ZFAND6BCL2MC4RSLC30A8IGF2BP2KCNK16CENTD2FTOST6GAL1PTPRDAP3S2DGKB, TMEM195BCL11ATLE1IRS1PROX1GATAD2AGRB14HNF1BANKRD55ADAMTS9GCKSCAPHHEXANK1KCNJ11MAEAGLIS3C2CD4A, C2CD4BHMG20ABCAR1RASGRP1RBMS1, ITGB6UBE2E2GCKRTSPAN8, LGR5LAMA1PSMD6JAZF1TP53INP1ZFAND3KLF14

Paper: PMC7766924
